Paper: PMC7488025 (part 3 of 3)
Gene lists read by software from the paper's tables and supplementary files (Rummagene). Names were converted to human gene symbols, whatever the organism studied; row order is not kept.

Column: 12920_2020_748_MOESM9_ESM.xlsx-Sheet1-CS_vs_DS
Genes (110): TMUB2, ST6GALNAC5, NUP35, IARS2, KRAS, OLIG3, NOL4, ZMPSTE24, FGF14, NXF1, ZDHHC13, DHFR, SLC25A14, SESTD1, GFRA1, LEP, CHSY1, SEMA3A, ZKSCAN1, HSPA9, SC5D, CENPK, SLC38A11, PURA, CD40LG, ARL4A, DENND6A, CYCS, SNX18, RASSF5, MRPL18, PSMD9, RAB18, GBP3, NDP, PCED1A, ALX1, CCR4, STRN3, BICDL1, IRS2, DNAJB1, CRIPT, DAW1, NRXN3, HNRNPDL, CPEB3, PSMA4, SOCS2, DLL1, APBB2, SRRM2, SUCNR1, SMIM10, RCOR1, MTMR4, SLC17A7, NKX6-1, MPP7, CXCL1, ERCC6L, LINGO2, CAPN3, CPEB4, CCDC91, PTPRD, STC2, NYAP2, TAP1, SELENOH, RAVER2, FBXO3, IL17RD, KLHL7, PAK5, GPR137C, CORO2B, DPP8, NAA50, NFATC2IP, PSMD5, NKD1, GBP1, CHIC2, RMI1, UBE2E3, IL6ST, SYS1, NFIB, VAMP4, MDH2, KCNRG, MED1, MCTP1, GPRASP3, PAQR8, PIK3CB, SLC39A8, CDK5R1, COX5A, HSDL2, ATP2C1, LUC7L3, NPR3, ZNF250, ZNF688, CCNG1, DDHD1, CXCL2, TTC14

Column: 12920_2020_748_MOESM9_ESM.xlsx-Sheet1-DS_vs_WP
Genes (529): PGD, SCHIP1, C2orf69, SRSF9, LRRC59, TRIM2, MOB3C, EMX2, PSPH, ZNF804A, REV1, LRRN3, YWHAG, GJA1, TMEM135, SLC29A3, NR1H3, H3-5, KLHL23, FOSB, ZMAT3, TMEM132D, SLC25A3, CCNC, AKAP11, NCK2, DPY30, NME1-NME2, FBXO28, NDRG2, VSX2, SNN, HTR7, ANKRD29, SH3BGRL, TMEM178A, THAP12, FHIP2A, ARFIP1, TTR, BAG4, CPNE8, PRKACB, GCH1, ATG13, XKRX, SLC25A22, VAMP4, GOT2, PALS1, TMX1, TGIF2, NET1, NINJ1, ANKRD1, NREP, SKIDA1, UBR5, EIF1AX, LIN7C, DGKE, MAL2, UPRT, LCOR, AXL, CTBP2, ANP32B, ZNF280C, IPO7, CALM2, LRCH1, CSRNP2, AQP4, JDP2, SH3GL1, SPRED1, SLC10A7, MATR3, PRDM12, FBXO45, SERP1, ZBTB34, TRAPPC14, CD81, KMT2E, EAF1, RSPO3, APLP2, CBX3, ARG2, PIGF, TMCC1, ZNF148, ASXL3, LMBR1, EHMT2, XPO6, RABEPK, EPB41L4B, CDC42SE1, SCAPER, HNRNPK, ZC3H12A, FBXO33, PDGFA, FAM107B, CHODL, PIP4P1, JUN, MAEA, TLX2, MMD2, COQ10B, HMGN1, SRSF1, HNRNPA3, NDRG4, DNAJC5, SLC24A4, SRI, ELOVL5, GDE1, PTPRU, JAM3, LPAR1, LASP1, KALRN, ATG4D, PDE3A, CDON, ELAVL3, CPED1, FMR1, HCN1, CAPZA1, TOP1, STRN3, PAX3, GLCCI1, SLC45A4, RSBN1L, BPNT1, AKIRIN2, RSBN1, PBXIP1, CXCL11, VPS45, ANXA2, TACR1, ZNF26, BLCAP, FUBP1, GCLC, MIER1, IGF1, PTMA, METAP1, MMD, ELF1, SYN3, TGIF1, JARID2, SEC62, PLEKHO2, FSTL1, ZNF597, SRSF4, WDR48, UBE2F, GPR137C, PIEZO1, SRSF3, ANP32E, MASTL, ADPGK, KCNJ2, NBEA, KCNAB3, C2CD5, CASK, YPEL2, FYB1, TMPRSS2, RNF14, TNPO2, BSCL2, INSIG2, RASL11B, ATP5MC3, ZC2HC1C, MCTP1, WDR1, CLCN3, TMED10, FNBP1L, OSTF1, MEX3B, RNF11, SEC61A1, EMP2, POLR3G, ACER2, ANXA4, CDK4, STARD7, MXD4, G6PD, THBS1, TERF2, DDX5, ERMP1, SEC23B, AP1S1, KIF13A, LUC7L2, HELZ2, NME7, GSDME, CERT1, TCF12, SLC35B3, GPR34, TSPAN4, KBTBD2, KIF2A, PFN2, FZD7, NDFIP1, MYLK, UST, MXD1, ELMO1, GDF6, C1GALT1, KANK4, SCO1, GTF2B, SLAIN1, DLG4, FAM168B, MAPK14, OTX2, CERS2, ASF1A, PPP4R2, MSRB3, TMEM243, HNRNPU, UBE2D3, EDN1, RIMOC1, ADAM12, CEP44, TIMP3, MORN4, NUDT10, TBX1, DENR, BDNF, SNX2, VAMP2, TNKS2, MARK1, EIF4E, ANKRD34B, PIRT, SNAI2, SH3BGRL3, FBXL14, CXCR4, TIMM23, UBE2E1, ZNF800, PHAX, SLC35A2, AZIN1, PITPNA, HAND2, GALNT3, PMP22, RHOQ, GDF10, STC2, PHF6, NETO1, SSX2IP, CPEB1, ACTB, FOS, NXT2, VASP, FZD2, ZBTB8A, MSANTD2, TMSB4X, NR4A2, SLC25A30, METTL23, HOXB2, PRP4K, NDFIP2, UBE2H, MON2, RTN4, CTTNBP2NL, GABRA1, ETS1, SMAP1, ZNF281, CORO1C, NECAB1, DGKZ, FMC1-LUC7L2, PDE7A, FAM76B, RNF135, PRKD3, EWSR1, IQCJ-SCHIP1, YRDC, BET1, FGF17, BMPR1A, MARCHF7, DHX15, MBLAC2, FOXG1, PPP2R5A, E2F5, CHSY1, HOXB4, GPCPD1, FLI1, KTN1, TMPO, EIF4G2, NDRG3, TAGLN2, TPPP, ARPC3, ATP6V1A, POGK, NME2, SKIC8, COG3, CD164, ARX, TPM3, FBXW7, SOX9, RAP1B, ZFAND3, TWF1, MAP7D1, SLC44A1, FAM91A1, TFEC, PEA15, MAB21L1, ERN1, AEBP2, MEIS2, SP2, PPIB, MAP4K3, TKT, SLC71A1, RNF111, FN1, NAP1L5, NOVA1, C9orf152, TMF1, GLS, TMEM68, STX12, PPIH, STARD13, SLC16A1, LMO4, MINDY2, PICALM, PTPRS, EIF1AD, CBL, NUCLEOLIN, VWC2L, DDIT4, GRIP1, MECOM, LRCH2, RRAGC, CDH20, ABHD2, RNF141, RABGAP1L, SEC63, SRGAP2, UNC119B, OSBPL7, MINDY3, NANP, KMT5A, BAZ2B, EYA4, SLC35F1, HS3ST3B1, GPR37, PCDH10, ASPH, CMIP, DLX5, HACE1, CDK14, NALF1, RRBP1, RAB5A, CDKN2B, PDCD10, MYCBP, ABCC8, H3-3B, HDIP1, SMARCB1, NAB1, KRAS, MAN1C1, BMP10, RNF138, TSLIG2, SYT14, PAXBP1, DGKH, NR5A2, MYEF2, ZNF580, KCNIP3, MTX1, TPM4, CLTC, ABCB7, EBPL, CPLX2, CCT5, CCSAP, CAMK2D, H2AZ2, GPX8, TOX, RAB11FIP1, TTK, TSPAN3, ELOF1, RIT2, RARB, ARID2, PFDN6, CITED2, CNN3, MPZL1, MEOX2, PTBP1, AP1S2, UTRN, CRISPLD1, TPD52, KLF4, LRRC8A, PPP2CA, USP33, PDE4A, PEX5, KCNA5, ZFHX3, GPD2, SMIM14, ARHGAP21, MIPOL1, EIF4E3, HSPD1, RYBP, YWHAQ, PCF11, YWHAZ, RAB43, PDE4D, SFPQ, PGGT1B, LRFN5, HSP90B1, CCDC178, TIGD6, PPP1R3B, EBF1, NFATC2, CAAP1, RNF145, CTH, RASGEF1B, HSPE1, RASA1, ASH2L, KPNA4, BACH2, B3GAT1, GPR6, PPTC7, BRI3BP, GDI2, CDC42, PLPP3, WDR47, AKAP12, DCAF12L1, TRANK1, NECTIN3, GRID1, MAPRE1, JUND, PARD6B, TBC1D15, IDE, TPK1, ATL2, MTSS1, ARCN1, GCFC2, SLC37A3, SNAP25
